Gene lists read by software from the paper's tables and supplementary files (Rummagene). Names were converted to human gene symbols, whatever the organism studied; row order is not kept.

Genes (179): GDF15, MRPS22, PPARG, SFXN2, GNAT2, SLC30A10, TNNI3K, HIF1AN, HECTD4, STX1B, SPRY2, RARB, NMU, LRFN2, PAX5, ADAMTS9, DMXL2, SH2B1, OLIG3, BTNL2, HIP1, GABRG1, BDNF, TCF7L2, KCTD13, CNOT9, FBXL19, VEGFB, LINGO2, CLIP1, APOE, QPCTL, TLR4, BCL2, RIT2, TFAP2B, NRXN3, GORAB, PEMT, CCDC92, KCNK3, HMGA1, FHIT, FPGT, GTF3A, RABEP1, TUB, MAP3K1, NFE2L3, ERBB4, KCNJ2, TMEM18, RPL27A, GBE1, HOXC13, GRP, ZBTB10, GALNT10, LRP1B, KREMEN1, ZNF608, FGFR4, HNF4G, ASB4, GNPDA2, MSC, KLF13, PCSK1, CADM1, RASA2, SLC39A8, NKX2-6, LMX1B, NCOA1, STXBP6, NLRC3, CYP17A1, OLFM4, ZNF668, RCC1L, CALCR, ZNRF3, PRKN, RFX7, NAV1, SMAD6, CMIP, ETV5, ETS2, RALYL, VEGFA, TRIM66, IFNGR1, MTCH2, EYA2, YPEL3, CADM2, NT5C2, BCDIN3D, FOXO3, APOC1, MSRA, LEKR1, CYP27A1, ABCA1, SCARB2, FTO, POC5, FUBP1, TTLL4, PGPEP1, JUND, FANCL, FIGN, SCG3, PCDH9, CCDC171, PTBP2, ELAVL4, EPB41L4B, BMP2, RPTOR, ZFP64, NUP54, VKORC1, TAOK2, HSD17B12, MC4R, TAL1, ZC3H4, DCST2, LY86, PRKD1, GRID1, SEC16B, CALCRL, GIPR, AMPD2, KCTD15, NEGR1, INO80E, SKOR1, AGBL4, CERT1, HSD17B4, CPEB4, BBS4, MTIF3, KLF7, MEIS1, GDF5, HOXA11, USP37, NUDT3, GPRC5B, RSPO3, MAPK3, SNX10, CREB1, LYPLAL1, ATXN2L, PLXND1, FAIM2, USP33, TOMM40, HMGCR, SNRPC, CEBPA, SMG6, MACROD1, UBE2E3, FAM13A, NPC1, EHBP1, KLF9, TNFAIP8, CDKAL1, IQCK, HHIP
Column: v1.xml-Table_1-Genes2

Genes (47): HFE, CASZ1, ENPEP, WNT3, FES, GUCY1A1, H1-6, SLC4A7, EBF1, ZNF831, CHIC2, TBX3, ULK3, ADRB1, FIGN, MTHFR, MECOM, ULK4, PLCE1, GOSR2, ARHGAP42, MAP4, SH2B3, CAPZA1, NPR3, SLC39A8, ADM, ATP2B1, PLEKHA7, ACBD4, CYP17A1, NOS3, ATXN2, CSK, ADAMTS8, NT5C2, POC1B, MOV10, BAG6, ZNF652, JAG1, NAA25, CACNB2, ALDH2, HECTD4, PIK3CG, FGF5
Column: v1.xml-Table_2-Genes2

Genes (83): ZBED3, CDKN2B, KCNK16, LGR5, HNF1B, HMGA2, TCERG1L, KLF14, TMEM45B, TP53INP1, PAX4, KCNJ11, ZFAND6, CAMK1D, ZPLD1, PANK1, RND3, WWOX, GALNT18, PLS1, ACP7, PSMD6, JAZF1, GRB14, RBM43, MAEA, KCNQ1, PCNX2, C2CD4B, HMG20A, IGF2BP2, IRS1, BCL11A, ARAP1, RBMS1, WFS1, NOTCH2, ADAM30, GCC1, ACHE, LPIN2, ADAMTS9, HNF4A, CETN3, DUSP9, CDKN2A, CR2, SLC30A8, HNF1A, ITGB6, VPS26A, F3, PPP2R2C, SRR, C2CD4A, CDC123, DCD, FTO, TCF7L2, PEPD, GLIS3, THADA, CMIP, MTNR1B, AGMO, BARX2, SPRY2, HUNK, VEGFA, PEX5L, AP3S2, CDKAL1, SLC44A3, ZFAND3, ST6GAL1, PRC1, PTPRD, TSPAN8, HHEX, KIF11, PPARG, SYN2, DGKB
Column: v1.xml-Table_3-Genes2

Genes (18): RASGRP1, BAZ1B, SLC35G5, MLXIPL, XKR6, GCKR, TOMM40, TRIB1, TBL2, APOB, PLTP, PBX4, ATG4C, DOCK7, BCL7B, CILP2, GALNT2, ANGPTL3
Column: v1.xml-Table_4-Nearest_genes2

Genes (18): METTL16, BUD13, PAFAH1B1, GRIN3A, CTCF, PLTP, LCAT, APOB, PPP3R2, ABCA1, MADD, TTC39B, CETP, NR1H3, ANGPTL4, LIPC, GALNT2, HNF4A
Column: v1.xml-Table_5-Nearest_genes2

Paper: PMC5141383
